Paper: PMC10324519
Source: Rummagene, which extracts columns of genes from supplementary tables. Genes are given as human symbols even where the study used another organism, and not in the table's order.

Column: fnins-17-1155758.pdf-1-Enzyme
Genes (6): ALKBH5, FTO, NDP, TET1, TET2, TET3
